Source: Rummagene, which extracts columns of genes from supplementary tables. Genes are given as human symbols even where the study used another organism, and not in the table's order.

Genes (1072): KCNK15 RPS6KA2 MGAT4A RPL5 PRUNE2 CYTH3 GAB3 FAM180B CXCR2 TXNDC5 PCDHGC5 C1orf162 PCBD1 PITPNM2 NDC80 SLC2A9 NCOR2 TNR SLCO2B1 POLE SMC1B PPM1F CTNNAL1 PAQR7 KCTD12 CD59 PTPRO TESC COX6A2 GPR158 CEP128 APBB1IP TNFSF13 IFT122 CACNA2D2 PTCHD4 IGSF10 DRAXIN LGALS1 MPP4 GCKR PRKDC GPX3 ZNF449 YY2 CHCHD7 SLC6A16 ZNF763 SEMA3B PHYHIP IRAG2 SPP1 GMFG STON1 PSMA8 PARM1 LRRC3 PRR5 PCDHGC3 INPP5D GAL3ST4 IMPDH2 GAPT SLC25A29 RCBTB2 PDLIM2 ATP8B4 SH3BP5 EAF2 ANXA9 PLXND1 DYNLT5 PTPN22 LIPA MAP3K1 SLC6A17 ABCC4 TUB WDR91 KDELR3 DGKD PNOC HEY1 BCKDHB FAM13A AP1B1 NBEAL2 BEST1 DEF6 SULT1A1 PIMREG EPHB4 CFAP96 ORC6 CHEK1 TTL ARHGAP15 BCAM EHF SLAMF6 TIFAB TPX2 BNC1 HELLS ITGA8 KIF20B CFP GSR ADRA2A CLEC7A PLB1 MXD3 CD180 TMEM86A CLECL1 UBXN11 CSTA SGO2 ASF1B SIRPB2 NEU3 PARPBP BRCA1 SH3PXD2B LIG1 NFATC2 NCAPG2 CCDC149 SLC46A3 TRIP13 ABLIM2 RAPGEF4 C1QL1 SCARB1 ANXA6 TPCN2 HS3ST2 CLEC5A SMAD6 OLFM1 MEGF11 FANCI LTB4R2 GFAP MSH5 BRI3BP CDH23 POC1A TACR1 SLFN13 NLE1 CDT1 PROS1 CNTNAP4 VWF ASB9 POU2F2 SLC38A6 SLC24A4 GNB4 ATP1A2 TNFSF8 PLK1 LY6K ATP2B4 AMIGO1 MLC1 NUAK1 SMAGP PKMYT1 SLFN11 BDH1 PLCXD3 GSDMA RTKN2 ARHGAP4 HHEX ADA2 CCNA2 GDF5 KIF18A KIF11 RPL22 GRM1 KIF21B EEF1B2 MS4A4E PRSS53 EIF3C ZNF93 MARVELD3 HJURP ARHGEF4 GLCE TPST2 FARP1 MTSS2 KLRC1 LIN7A DKKL1 IMPA2 STEAP3 ZFHX3 FAM111B LACC1 SLC40A1 PRODH ADGRB1 CDCA8 SEMA5B FOLR2 CLSPN CNFN DTX1 LYLDT1 LMO1 MFSD6L AURKB SPC24 PACSIN2 XYLB ADAM9 WIPF3 EFHC1 CSGALNACT1 TTLL4 TPBGL PFAS FGFR3 COQ2 PYGL LXN MMD RASA4 CR1 NME4 CXCL14 CLEC11A MACROH2A1 PANK1 ORC1 IL17D CDCA2 NAT16 ZNF69 FZD9 PHEX OBSCN NAV2 SLC46A1 S100A4 TSHR SNED1 IL17RD CYFIP1 PRAM1 CENPE ARHGEF39 MROH7 ROBO2 SLC15A2 TFCP2L1 RYR1 PPP1R14C LRP1 TIPE2 KCNH1 GSTM2 TP53I11 MNDA CHRNA3 MAD2L1 CD163 IRS1 SGO1 CAPN11 UBXN8 TRERF1 ARHGAP18 CAPN8 ITPR2 ARHGAP9 ANTXR1 PRR11 GAS2L3 CD36 GABRA3 TACC3 SYT6 SIGLEC16 KCNC3 SIGLEC10 CMTM4 IQGAP3 RASL10B AZGP1 SCAMP2 PIK3CD LGR4 PTGFRN DGCR6 PRAG1 ADCY7 TRIM50 CDC25C EXO1 ELAPOR1 PCLAF PITPNM3 RGS4 NRGN OLFM2 CD14 P4HA2 IFT172 CDCA7 FMN1 OPRL1 SHMT1 SLX1B CCDC34 DAPK1 IGSF21 WEE1 SLC38A1 SLC10A6 ANGPT2 HSPB2 CARD9 TBC1D4 PRC1 BUB1 CGREF1 PTPRG HCLS1 KNL1 PDE1B FAM216A CD302 APPL2 ATP1A1 DLK1 SASH3 FANCA CAMKK1 SIGLEC15 PFKFB3 PLK4 PRSS23 CORO1A ARHGDIB E2F7 PCLO SSH2 LRP3 MXD4 AGRP AKR1B10 RGS19 OSGIN1 VASH1 FBXO27 P2RY8 LAIR2 MATN4 RADIL PPT1 KCNK10 TRAM2 OTULINL CKAP2L FCGR3A CARMIL3 TRPV4 CRACR2B FFAR4 ARG2 PCDHB11 PPM1L CMTM8 TDRP ADISSP DSCAM HMGN5 PNPLA7 ARSG CMBL TREML1 LRRC25 FBXO16 FBXO43 ACCS CD1A CEMIP2 TRIM58 NAAA CCNB2 MAGEH1 RAB17 TMEM132E ADAMTS8 CD99 ATAD5 KIFC1 CDCA3 FPR1 CABLES1 RAD54B CENPP SOCS6 P3H3 NLRP12 MSLN RCSD1 ZNF550 ADGRD1 CLSTN2 CTSV ATG7 DIRAS3 ABLIM3 SIGLEC11 EMP1 CAPRIN2 S100A8 TSPAN18 FFAR2 FGL1 TROAP CSF1R ACOT11 KCNN1 EDNRB RMDN2 ITGAX THEMIS TMEM237 E2F8 FANCD2 PARVG RPLP0 TRIQK RAP2B PAMR1 WNT7A ALDH18A1 SHCBP1 ABCC3 TEDC2 NCAPG CDC45 LRRC20 MPEG1 IL16 SLA RIMBP3 KCTD7 BLVRB LILRB5 RAD54L OIP5 SESN3 PAPPA2 MSN ABRAXAS1 UBE2C LAIR1 CRIP2 NT5DC2 CENPW ALG1L2 IKZF1 PTGS1 PRADC1 GRIN2C PGM1 LILRA4 LY86 ZC3H12D HOPX ARHGEF10 MTURN KIFC3 DOCK2 HDHD5 PENK SND1 SKA1 COL15A1 TLE2 DENND11 TTC3 RIN2 ACACA ADAMTS16 CCNF SNAI3 FOXRED2 ABRACL GOLGA8N NAIP RNF125 LRRN4CL CAT SAPCD2 NAGK RIMS3 KLRF1 CYTL1 SLC37A2 ZNF703 SLC39A10 NPTXR SIGLEC9 CSMD2 CA8 KIF18B LRRC39 HASPIN BUB1B CRYBA1 AURKA GABRG3 TMEM120B SMC2 LTB4R MAST1 MAML3 TMT1A AGMAT TLR5 PCYOX1 FIRRM CIDEB MAFB GINS2 SPAG5 RPP40 EFCAB11 GRB10 RPL6 TMC8 CD93 BMP2K KCNAB2 TLR7 YPEL1 DOC2A IL17RB PIK3CG MILR1 MPP1 MCM5 KIF20A ZNF491 GPC1 RPL7 KIF14 ANKRD35 FCN1 FSCN1 TGFBI GPR143 IFNGR1 HRH2 ZNF185 SLC47A1 TPCN1 NAP1L1 KCNH4 MKI67 DTWD2 FCGR2A RACK1 ARHGEF6 DENND2B LPAR5 NLN DLGAP5 DNAH2 MCM10 PXMP2 SNRNP25 F2RL3 PTPRB PARVB RRAS2 RAB3IL1 HR SGSM1 PRDM5 ZNF219 PDGFC KNTC1 DTL NECAB2 CREG2 TGFB2 PCDH20 RNASE2 DAB2 ISM1 ALDH4A1 CNRIP1 RASL11B RCN3 NDP NHSL2 VWCE GJA3 PCSK2 ZNF114 CXCL12 GOLGA3 DGKI TCF19 CKAP2 PSTPIP1 MEF2C PRSS3 PCDHAC1 RACGAP1 C11orf96 ESRRB CLEC4A RIBC2 TIMD4 GPR34 SYT17 FITM2 LOC102723407 RNF150 FBLL1 BLNK FNDC4 NDUFAF6 ULK3 COL9A3 GPRC5A HPSE SORBS3 HMMR MYLK TOP2A CERK PPL ATPSCKMT ADAM21 COTL1 E2F1 MYO7A DACT1 TGFBR2 CORO2A PMVK AMDHD1 CPVL ACRBP PLCB2 NUF2 ENTR1 MACF1 TSPAN14 SLC26A2 PLA2G15 FCGBP MMP8 ETV5 IMPDH1 ADAT2 P3H4 PMFBP1 HKDC1 MCM7 NR0B1 LTA4H GLIPR1 RFC3 DDIAS GRAMD4 DIAPH3 ARHGAP26 SYK SERPINF1 ESCO2 TFRC DCAKD LRRC15 HS3ST1 SNX5 HFE DEPDC1B ERICH2 TMPRSS5 PLXDC2 RNASE3 SLC17A9 CD84 CHPT1 HAP1 PPM1N VMO1 CD300A NUDT1 CDH18 STIL POLQ PGA3 EPHX1 PLS1 NUSAP1 KIF23 CLN6 KCNMA1 ASPM MCM4 OLFML2B PCED1B CAD EPOR ERCC6L FAM219B CH25H RPS6 RDM1 SGSM2 SYTL5 SLC4A10 RALGAPA2 ZFP69B DOK2 ASTN2 FBXO41 SLC19A1 APOBEC3B TTK LBH TTYH3 HAUS7 ARPIN HPCAL4 BRINP2 WDR62 CD28 GLB1L2 ZNF850 SPC25 FUCA1 AGAP1 SMAD3 FPR3 CD4 TANGO2 OTOA RCAN1 LPL MTHFD1L SFXN2 PFKM NOS3 ITGB4 HPGDS ERVMER34-1 MRO UCP2 KCNK5 BLM KCNF1 TSPAN32 KIF2C C5 ACADL ME3 ABCG4 SEZ6 ROBO4 VENTX TMEM121B KCNK6 PCDHAC2 CYTH4 INKA1 B3GALNT1 CHST6 ZNF589 CDH24 CRYBB1 LYVE1 VGF ITGAD AUNIP DMC1 FCHO2 SRPX SCN7A GPR160 CES3 TGFBR1 CAPS RPL3 CHST13 BATF CD300E CASS4 GPNMB NHSL1 KITLG KCNJ5 ZNF365 SUN3 FAH LGALS12 MAP4K1 ARHGAP11A ADORA3 KIF24 RPL23 CENPK TFR2 VWA5A CENPF SLC18B1 ITPRIPL1 B3GNT8 LRAT APBA1 PRSS36 CUX2 PLCD3 CTDSPL PIF1 ASB2 RNASEL CIROZ NT5DC4 TMOD2 SGTB CD163L1 TOGARAM2 DIP2C ARAP1 PDXP STK32B RECQL4 GBE1 P4HA3 TMEM273 CUZD1 CELF2 ZNF33B SPTBN2 STRADB SCG2 S100Z TASL RSKR CYREN KANK2 AIF1 NSMF BIRC5 TXNRD3 P2RX1 CCNB1 HPDL EPHB6 ERP27 SH3RF1 CAMK1 PNMA2 TSPAN11 CENPA FHOD1 SMAD9 CFAP61 HOMER3 NLRP11 PRKAA2 PPFIA4 UQCC5 MYO15B SH3BGRL TMEM266 SIGLEC7 APOLD1 CDCA5 CASTOR2 CFAP20DC TK1 IL36R XRCC2 MMP15 FGFBP3 E2F2 IKBIP DNM1 NCKAP1L CENPM GOLGA6L10 SLC43A1 IL10 FOXM1 CASP6 PTHLH MGST2 STAB1 LMO2 IFT56 NEK2 NEIL3 ITGB2 AHNAK HMBOX1 GTSE1 PGM3 PDXDC1 KLHL31 QPRT SLC1A1 KIF15 HAMP LGI2 NCAPH VNN1 RAD51AP1 ZNF503 GASK1B FXYD5 MFNG HACD4 FCRLB SLC4A11 TESMIN GPR82 C16orf89 POLE2 ASPNAT TICRR GPRC5C PCYOX1L ACKR2 LGALS9C MEX3B PVALB POU3F1 ABCC5 SOCS7 PCDHGB7 MAF ERVFRD-1 RASSF1 TMEM71 SMS ACE SLC7A6 GLP2R AFAP1L1 KIF4A GPR85 CDC25A RPL10A M1AP LHFPL3 ARHGAP6 TBXAS1 SPN RAB42 PCDHGC4 S100A9 MKNK1 HNMT TENM2 LTBP2 CDKN3 SLC36A1 GINS1 KCNJ1 CFAP95 MFSD1 MAP3K6 CD34 CDR2 EME1 PTCH2 ACTG2 MARVELD1 SLC2A5 ALOX5AP SRGAP3 MYBL2 AOAH C11orf87 ZWINT SLC22A5 CMTM3 RTL10 PDIA5 ARRB1 DENND3 RPL4 TMEM37 FGFRL1 FCGR2C EML6 SCN9A BPHL EIF4B MYC SERPINE2 MRC1 ID2 JPH4 DPY19L3 PGM2L1 FLI1 GGA2 ASB1 RBP4 B3GNT7 TYMS TIMP4 CDC6 ADGRF5 RASSF4 RAD51 PPARG VNN2 CCL26 PITPNC1 FUT7 SKA3 C21orf58 CENPU FRZB ZNF880 EMB MCM6 PFKFB2 SOX18 DDAH2 RRM2 RNASET2 VAT1 MRC2 NEK6 CENPI LRRC4 REEP1 CEP55 RNASE6 OLFML3 MAOA RNF166 DEXI PHYHD1 PCDHGA11 PIK3R6 RAPH1 THRB ENPP1 KIAA0319 ACSM5 UHRF1 ELK3 THEM6 GNB3 SLC12A8 NPL STAG3 CDK1 PLA2G12A EIF3L
Column: 12974_2026_3753_MOESM1_ESM.xlsx-Sheet_6_Comb_pvalue_FC-Symbol_2

Genes (517): FKBP8 PIP4K2A AFMID ATP8A1 SLAIN1 OTUD7B RASGRF2 C1orf198 CD9 MAPK8IP1 SH3PXD2A TUBA1B OTUD7A RGL1 DYNLL1 PTMA DPYD PLEKHH1 BACE1 ZDHHC9 PPP1R21 CBR1 DLG1 MTURN AKAP6 AUTS2 GPIHBP1 CCDC88A TMTC4 PRR5L EDIL3 PHLDA3 PLD1 TUBA1A UBC RAPGEF5 SPOCK3 TMEM151A B3GAT1 MID1IP1 PTP4A2 MTMR10 SSH2 S100B KIF1B INF2 SOD1 TMC7 KIF13B SIRT2 DOCK10 SLC35D2 UNC5B SERPINI1 MAP7 EEPD1 GJC2 PLPP2 ENPP2 CLASP2 DYNC1I2 PKP4 PPP1R12B SLC22A23 LGR5 LPGAT1 CDH8 SALL1 LANCL1 SPP1 GLDN SLC13A3 RHOG MYO1E BBX IGSF11 NEO1 RPS6KA5 CSRP1 TALDO1 TIMP2 MVB12B SEMA3B PLP1 DHCR24 FRMD5 RASGRF1 RAC1 TSPAN15 SPNS2 CNTNAP4 ZNF652 ELOVL1 SLC5A11 HS3ST5 FEZ1 PSME4 SH3TC2 FA2H FNIP2 TMEM59 FGF1 SLC24A2 ASPA HSPA1A SLCO3A1 UBB NECAB1 MAP7D1 CMTM5 ZNF708 FAAH SHROOM4 SNX29 HDAC11 PALM2AKAP2 LDLRAP1 ELL2 RHOU TMC6 DPYSL5 PLEKHB1 C1GALT1 MARCKSL1 SFT2D1 PTGES3 VRK2 EFHD1 LRRC63 CDK18 MYRF CPQ ITPKB SHTN1 ARRDC2 ARAP2 ANKIB1 CA2 CNP ARHGAP23 CERCAM HHIP SORT1 TECR PREX1 UBE2R2 ARHGAP21 LPAR1 FAM222A CBFA2T2 ABCA2 DYSF DLC1 PPM1H ENOX1 MBP ELAPOR2 SERINC1 IRF2BP2 SQSTM1 TJP1 SCARB2 ZEB2 PRR18 SEMA4D RYBP NDRG1 SRCIN1 LITAF PSAP C1orf122 TSPAN5 DNAJB2 TTYH2 ELMO1 MEGF9 PPP2R5A PXK PPP2R2B PICALM HIPK2 KNOP1 LIPA AGTPBP1 PROX1 SCD TMTC2 TMEFF2 FAR1 SLC39A11 ABCA8 NLK SAMD12 SLC12A2 SYPL1 LAMP2 SH3GL3 ANKRD18A TTLL11 LZTS2 PADI2 DIP2C DPYSL2 MAP3K7 POLR2F NPC1 GPR37 CDK17 SPTLC2 CNTN2 TFEB USP31 EXOC6B GLUL EIF1 RASSF2 NINJ2 ADAM10 PPP4R2 CALM1 SRPK2 ST18 ITGA2 TMEM144 GAB1 GPM6B STAT2 CNDP1 MAGI2 NT5DC1 TMEM165 NIPAL3 KCNMB4 KDM6A PCSK6 NDE1 GSN CFL2 KLF9 OPALIN SASH1 OSBPL1A KIAA0930 ELF2 LRRC1 DIP2B C10orf90 GNAI1 PAQR4 CD22 CPOX DICER1 DOCK4 SLC31A2 RNF130 SLCO1A2 ERMN FAM124A FIS1 COL18A1 DNM3 MYO1D PLEKHG3 NUCKS1 IL1RAPL1 PLCL1 CCP110 SUN2 GRM3 FAM13C GAREM1 FUT8 KLHL32 RNF13 TMCC2 PDE1A RNH1 YWHAQ RGCC BTBD3 FTL TACC1 LMTK1 DLG2 TMEM123 MAPRE2 TF EIF5 LDB3 GOLGA7 TMEM258 PSEN1 SEMA3C WNK1 KCNJ2 ZNF638 GAB2 CD47 LIPE AMD1 RAB30 MTUS1 RYR2 GAS7 RPS15 ARHGEF37 PTK2 ENPP6 ST6GALNAC3 TPRN RNF220 RAB40B TMEM235 AGPAT4 ARHGAP1 SLC44A1 PRDX1 SIK3 TBCB ACSL1 PPP1R14A AIF1L PRKCSH DEPTOR RFFL TARS3 FRYL TMCC3 RAP1GDS1 HSP90AB1 PRUNE2 FOLH1 KLHL2 CLDND1 RNASE1 BOK MPC1 TMSB4X FBXO32 TTLL7 IGSF8 PTBP2 SYNDIG1 BCL2L1 VWA1 RPSA NFASC PMP22 COL4A5 ADIPOR2 NCOA7 CREB5 HEPACAM REEP3 CRYBG3 RHOB PACS2 RASGRP3 BIN1 DYNLRB1 SEMA6A LRP2 PEX5L ZNF536 PHLPP1 PEBP1 SLC7A14 IQGAP1 MBNL2 CNDP2 EPS15 ZDHHC20 MAN2A1 HSP90AA1 FTH1 FRMD4B DST FAM171A1 HSPA2 UGT8 EEIG1 TPPP LRRC8B TXNIP MAG DNAJC6 ACTB SYNJ2 PPDPF MEIS1 TMEM125 KIF1A KLK6 ANK2 HBS1L KIF6 HSPA1B STARD13 DOCK5 CARNS1 LGI3 PTPRD ELAVL3 TMBIM6 ABCA6 ACTN4 JUND STMN4 PPA1 CORO2B UNC5C ANK3 AOPEP GPRC5B COPA MOBP LARP6 NRXN3 SORCS2 YPEL2 ADAMTS4 TUBB4A JAM3 SLC25A13 QDPR AK5 MOG KCNH8 USP54 FNBP1 PCDH9 CTNNA3 FDFT1 PIK3C2B QKI CDK19 PDK4 NDUFS7 APBB1 FAM107B TMEM63A TTC7A ATG4C TESK2 MAP1A EPB41L3 RPL28 MAP1B TMEM64 SPOCK1 MEGF10 RAP1A NKAIN2 PPP1R16B STXBP3 ATP1B1 PRNP IPO13 NAP1L4 MAP4K4 SBDS CTNNA1 PTPRK CLMN PLEKHA1 TECPR2 DAAM2 CPEB2 PDE1C MYLK CRYAB APLP1 TBC1D12 PLAAT3 ATP11A CLIC4 ELOVL7 ARFGEF3 ANLN SAMD4B CD164 EPB41L2 TP53TG5 PDE8A CKB CAMK2N1 SH3BP5 ENDOD1 KIRREL3 CDKN1C HECW2 ADAMTS18 PALS1 LAMP1 LIMCH1 MYO6 MAL ROGDI COLGALT2 CDC42EP1 SLC6A8 PHLDB1 PLS3 TRIM2 FMNL2 AMER2 ARL8A PIEZO2 RDX FGFR2 HAPLN2 ARHGEF2 MOB3B RTN4 ABHD17A GLTP SECISBP2L
Column: 12974_2026_3753_MOESM2_ESM.xlsx-Sheet1-Mature_OL_Signature

Paper: PMC13088765 (part 2 of 2)
